Source: Rummagene, which extracts columns of genes from supplementary tables. Genes are given as human symbols even where the study used another organism, and not in the table's order.

Genes (7): BPI, CCL7, LTF, MPO, OLR1, PGLYRP1, PRTN3
Column: 12885_2024_11924_MOESM1_ESM.docx-0-Serum_sample_1

Genes (9): FGR, H1-2, ICOSLG, LTF, LYZ, MPO, PRTN3, RETN, TGM3
Column: 12885_2024_11924_MOESM1_ESM.docx-0-Tissue_sample_1

Paper: PMC10835931
